Paper: PMC5793179
Source: Rummagene, which extracts columns of genes from supplementary tables. Genes are given as human symbols even where the study used another organism, and not in the table's order.

Column: genes-09-00026.nxml--Target
Genes (7): SOX2, HNF4A, REST, MYCN, PTBP1, DICER1, AKT2
